Paper: PMC4565788
Gene lists read by software from the paper's tables and supplementary files (Rummagene). Names were converted to human gene symbols, whatever the organism studied; row order is not kept.

Column: v1.xml-Table_3-Unnamed_0
Genes (5): IL10, INPP5A, DHFR, XPC, PEMT
